Paper: PMC5364988
Source: Rummagene, which extracts columns of genes from supplementary tables. Genes are given as human symbols even where the study used another organism, and not in the table's order.

Column: mmr-15-04-1952.nxml--Gene
Caption: KGaA were designed with Universal Probe Library software (Roche Diagnostics), with sequences presented in **Table I**  Forward and reverse primer sequencesP53RAD51BRCA2XRCC4PRKDC
Genes (5): TP53 BRCA2 RAD51 XRCC4 PRKDC
